Gene lists read by software from the paper's tables and supplementary files (Rummagene). Names were converted to human gene symbols, whatever the organism studied; row order is not kept.

Genes (434): PPP1R36, SMAD6, CCNY, OR10K2, SCD, SLC30A6, CHRM3, CD36, ICAM1, PIBF1, SLC7A6, RAP1A, KMT2A, SHROOM3, KNTC1, AMN, DNPH1, CTNNB1, PTGER4, FANCM, NEK4, PEX3, DUSP19, FZD4, CDC23, DLG1, PCGF1, SRGAP2C, VEGFA, IFNA14, PROKR2, PBX1, OR4C16, REST, EBI3, FKBP1B, SRP72, UHMK1, AKT2, AZU1, APOBEC3F, HDAC6, IL18R1, RECQL5, INPP5F, CUL1, TNFRSF18, GMIP, SUCLA2, GREM1, MET, DDX56, ATXN2L, LYN, ETV3, DGKI, TRAPPC3, RAC2, SLAMF6, STOM, ATP6V1E2, KAT5, CDKN2A, CDCA5, DEDD2, PARVB, PSMB7, HRH2, APOBEC3H, KLK13, MKKS, ITGAV, C2CD4C, GPD2, GAMT, SIRT2, P3H2, TIRAP, XBP1, PRKCD, KRT36, BMPR2, MMP16, ZNF683, GTF2F2, OTUD7A, KCNA10, SFRP2, EDN2, C16orf89, BMP7, MEAF6, MAGEC2, SLIT2, NKX3-1, TTK, CACNA1H, SLITRK3, YME1L1, ASPH, BECN1, CASK, OR6N2, WWP1, LMAN1, GPR26, NKX3-2, SLC30A3, ACTB, CAPRIN1, PLXNA3, DPY19L2, SNAP25, RPL11, EIF4B, C1QC, TBCE, RAB11A, TEK, AEBP1, OGDH, LGALS3, FRY, OR4D2, FAM161A, SMPD3, RC3H1, IRF3, ZC3HAV1, ILK, ARPC3, ULBP2, PRKCB, CSE1L, IL17RB, ARL2, RAD51, CALR, ITGB1, ATF5, EPHA2, TSPAN15, KLRC4-KLRK1, ELF1, TMEM37, PTK2B, IFNA2, HNF1B, H6PD, ITGA2, FES, FGF9, IFT74, PRKD2, VAMP3, SLC34A3, PSMB6, OR52N5, ZFPM1, UGT2B7, TREML2, HDAC3, KIF20B, CCDC22, SIX4, SNAI2, CNOT12, CBX2, IFT122, EARS2, HOXD9, CFAP126, KCNMB4, PANK2, SOX2, APOH, LRP4, CXCL13, SCIMP, EDAR, SLC25A21, XPO4, CYP26B1, MRTFA, REV1, CAD, KRT17, BAIAP2L2, KLF13, VDAC1, NRP1, TUBGCP5, DAB2IP, ELK1, XRCC4, THBS3, E2F1, PSAP, RHOV, ZFPM2, CABP1, BAD, DHFR, SDC3, HNRNPM, TACR3, MAP2K4, CCR7, ADRA2C, DYSF, BCL2, SPTAN1, FGF4, GMPS, MID1IP1, SLC11A1, VEGFC, NTRK2, CDH5, NES, MTOR, MAPK8IP2, CTSC, ITPR3, SLC25A12, RNASE9, AKAP13, SLC25A18, HTR4, PLPPR5, UST, IL1RAPL1, ACTN2, DNAAF1, TBX1, NDRG1, LRIG3, SYNGAP1, PHKG1, MAP3K5, TMPRSS5, ZBTB4, CAPNS1, USP34, PLOD1, GYG1, PTPA, FZD5, HNRNPLL, SLC34A1, DERL3, ATOH1, LCAT, ANXA6, XCL2, RPL18, ADM, NTRK1, LUM, MYO5A, ELL, EOMES, VARS1, LAMA2, H3C4, ATP7B, WFDC1, ZNF207, DLL1, TGFB1, WNT5A, SF1, GBA1, IL1A, WNK4, HYOU1, GAS2, CSF1R, ASCL3, CASP1, P2RX1, WNT3A, AXL, SLC3A2, NUP50, BMPR1B, EEF2, TNFRSF1B, SGK2, FCGR2A, GRK1, SRP54, TRIM13, IL6, CD8A, FRS2, FEZ1, IFNK, GOLGB1, SLC6A1, AREG, CFP, CTSH, NCR3, SMIM14, CREBBP, CA2, AATF, TYMS, HPCA, ACOT8, HES3, LILRB1, CYP17A1, IQGAP2, SH3RF1, ANK3, VDR, PDGFB, GH2, CACNA1B, MAPK9, EREG, TRIM27, BUB1, GBX2, FBXO21, ADCY9, GLRB, SCN9A, NOS1, ZNF345, NLRP3, AQP11, GTF2H2, PRKCE, PARP1, HOXB6, STK11, ZFP36, SUV39H2, PRTN3, PCDHB10, KCNG4, SLC35D1, LRFN3, IGF2, PTPN2, RUNX2, POU4F3, DCN, HIF1A, IRAK4, RPS27A, SLC22A4, EPO, TET2, HCK, SLX4, SERAC1, FBXO36, PDE4D, C4A, SOCS2, APOM, PDK2, SYT2, PLAGL2, CACNA1A, EPHB2, PTGER3, SRPK1, GRM7, RPTOR, CCL16, TUBA1C, MRPL46, B3GNT9, DLG2, XRCC5, ADO, ATP1A3, AURKAIP1, CHRNA7, AQP2, SLIT1, STAT6, ZAP70, AKR1B1, AIP, PYDC2, HS3ST2, EIF4EBP1, SRI, MAL, PPP2R5C, NMS, TNKS, LDLRAP1, SKP2, RPS17, GCKR, APRT, TH, ADGRG1, DPM1, FER, PIGA, RPL37, HNMT, POU4F2, LCK, PYCARD, KIF9, SEC31A, HNRNPF, MATR3, SLC25A23, ITSN1, TNNC1, SIRT4, YIPF1, ITGB2, PAH, PTPN6, RGS9, IFNG, NR2E3, ECSIT, DPYSL2, ADGRL1, TRIM41, SERPINE2, ZNF385A
Column: pone.0200003.s006.txt--Unnamed_374

Genes (434): RAP1A, PAX3, SUN2, GADD45G, IL12B, AKR1C2, KBTBD8, SRY, PHKA1, S100A9, HLA-DPB1, SKIL, LTB, PPP2R1A, H3C2, MCOLN1, RRN3, PLCD3, THAP7, CLN3, PSMC4, RAB9B, CRH, TGFB3, YWHAB, SGK1, UNC5A, SCARA5, NME1, GBA1, FITM2, CAMKV, TULP4, VLDLR, DDX28, CSNK1D, BDH2, DNAH1, ASPH, KCND2, CYP1A1, HNF4A, OR2A1, CARD14, TNFAIP6, RIPK2, ODC1, PSEN1, TM7SF2, BCAN, AP5S1, FXN, TMOD2, IRAK3, KIAA1549L, EDNRB, TLR6, CYP2C8, LIF, PSAP, MYO18A, GRB10, STC2, KIF2B, ZFYVE19, PSD4, FANCF, COL4A5, GIPC1, PLSCR1, TMC2, GNG3, MAPK14, SLC4A9, KIF20B, TNFRSF25, DRC4, LIPE, EIF4A3, ASIC2, PSMB2, WARS1, IL10RB, CPEB1, DAB2IP, GSC, TNF, OCRL, IFNAR1, KCNK2, NR1I2, TLR3, AGBL5, SLITRK5, CCK, PRPF18, NEDD4, HEPACAM2, EDC3, HPSE, PIAS4, CTNNAL1, GPR4, PIK3CA, TACSTD2, PPARGC1B, GRM8, DBNL, KRT6C, ZAN, SHC1, CD300E, SURF4, SLC1A3, PSMD8, APOE, ATP6V1E1, ARHGEF16, SLC10A1, DNASE1L3, ROBO1, TMX3, STAP1, NKX2-3, CABP1, NSF, CFLAR, LEP, ACER2, FMO2, SLC3A2, C1QTNF1, DLG4, ANXA6, UTS2, ETV2, SGPL1, HTR5A, PMP22, BAIAP2, DUSP7, FKBP1B, HNRNPD, THOC1, RNASEL, OR10K1, CLEC4M, NR1D1, SMAD6, EIF3M, SRSF5, AKR1C3, SACK1H, COL6A3, PBK, CCN1, ROR1, TAPBP, MRPL40, TAS2R46, GLRB, SHQ1, GREM1, LAMTOR3, PSIP1, POLM, ATP7B, KRTAP10-4, FKBP14, RNF112, TF, CPA3, OR4A5, CCL19, CASK, NAGLU, SH3BP5, CHMP1B, KLF4, MUC1, BLOC1S2, LY9, IL15, OR8B12, EXOC8, ADAP2, MAG, UBE2G2, CYC1, CDH4, CCL7, CARS2, MCIDAS, BAK1, BCL2, HDAC7, RPL3L, NAPEPLD, NOD2, NFIB, P4HB, TAL1, VAT1, KCTD16, DISC1, GNAQ, MOV10L1, RILPL2, STXBP4, AICDA, ARRB1, UFL1, OR4A15, SYNJ1, SMAD5, SOX18, NRF1, EPN1, KCNA1, SGCG, ALDH1A2, UBE2J1, RDH5, MRPL2, NFE2L1, PLCE1, EDN3, NEFM, EFNB2, HOXA10, GMPR2, GRHL3, IL31RA, PSMB1, STARD7, ELANE, TGFBR2, MYADM, LTBP4, WFDC2, STMN2, ESRRB, POGZ, BAX, UBB, TGFBR1, SNU13, TRPV5, KMT2E, PRKD1, RORB, EPS8, CDH2, PPP2R5A, OTX2, SH3BP4, PTBP2, PREPL, ATP23, COL10A1, GBF1, APPL1, ITGA6, KIR3DS1, BCORL1, GDF2, GDF7, TSPY10, PAFAH1B2, LCK, TRIM24, MLST8, ACSL4, MARF1, RHOT2, H2BC9, AFTPH, SLC25A26, PSMA6, GRIN2A, TNFSF4, ACADVL, MAPK1, KIF3B, LIPG, PARP11, FZD6, CHD8, CYP27B1, MRPS6, MYPOP, TSPO, LRP6, DNAAF1, NUP54, BRMS1, EMP2, ARFGAP1, ASB1, NLRP6, SNAI2, TAF8, MAP3K4, MAPRE3, CIB1, ACTR3, SNRPD1, SLC30A8, MINK1, UBA52, CXCL13, MYO1C, NDUFS4, FOXL2, ABCC11, ALDH7A1, MRPL24, NTN1, OR13C8, WNT3A, DRAXIN, HEY2, STK24, SLC15A2, SCYL2, CDKN2C, FOXA1, SLC25A33, PRAMEF17, VASH1, SERINC2, OR7G3, CYP2C9, BAD, CD1C, CHCHD5, IL17RB, TRIB2, STX19, CUL3, NDUFA6, MED30, USF1, JAK1, ART4, DCXR, TRIM5, RIMS1, KLHL21, F9, SFRP2, SPIDR, PURB, IPO8, HAND2, SEMA4F, PRMT5, SPINT1, GCKR, SLC2A1, BAG6, MGLL, CCL5, TNFRSF14, H4C9, TMEM37, DAPK1, CETN1, IGFBP5, ACVRL1, CNN3, TARDBP, FEZF1, TPH2, EHD3, RET, SPART, CSF1, F12, ADRA2A, SOX15, CNGA3, WWC2, DRC1, MED14, ERBB4, VRK1, RPL21, DBN1, USP50, PLGRKT, HLA-DRB4, PRKCZ, VHL, CASP8, DNER, TEX101, SLC26A8, CARMIL1, DDR1, ADIPOQ, OR52J3, CAV1, GRB2, POLR2M, SPTBN4, CUX2, RAB12, GRIN3A, DSE, AGTR2, DAZL, XBP1, EP300, SLC26A6, GRIA1, IFNA16, MTRFR, OR11A1, CYP17A1, EIF4B, PTTG1IP, DCDC2, ALAS2, EFNA2, NUMA1, CAMKK1, RTN3, USH1G, LRPPRC, LIG3, FLNA, PSMD6, SMC3
Column: pone.0200003.s006.txt--Unnamed_375

Genes (438): USP35, ID1, JPH3, MAP3K6, GBX2, RBBP6, OR5AP2, NOTCH2, EZH2, BACC1, GPM6A, EFEMP1, CRYAB, ARRB1, UXT, TGFB1I1, RDX, PPY, APLP2, KDM3A, MAPK1, SLC30A10, OR7A10, RAG2, SIX1, TMC8, FZD7, RNF185, PDZRN3, PFKFB2, RPS21, SCRN3, MAML1, MAPK9, CNKSR2, TNFRSF18, HSD17B7, SAG, F10, SIX2, CD34, TESC, GPER1, CUL7, CACTIN, TMCO4, H2AZ1, SCN1A, GGT1, IRAK3, GEMIN4, TOB1, SFRP1, CXCL1, PAXIP1, SIDT2, FOSB, ATL1, NOX4, ANAPC2, CHRNA4, CALR, ZFC3H1, EEF1A2, CCDC40, MMP28, SPINK2, PRLHR, H2AP, POLE, CYP1B1, FABP4, BIRC7, ST6GALNAC1, TES, ZCCHC14, DLG1, SEZ6, IGHMBP2, FKBP1B, MAP3K4, USP39, SLC11A2, RTN4RL2, GFUS, HCK, TNNT2, RAB32, CTSK, ATP6AP1, SEMA6D, BYSL, BAIAP2, LMBRD1, NDRG1, RAB3GAP1, SF3A3, ZFP36L2, BIRC6, EMP2, SLIT1, SLC35C1, CRLF1, ASIC2, TNIP3, OPRD1, RECK, FXYD1, MMP21, NAPSA, MAP2K4, FECH, URM1, KLF15, BOD1L1, COL5A1, PSEN1, ALOX5AP, RHOU, HAPLN2, IL2, TSPO, SLFN12L, MAP2K1, CD48, APOE, NCK1, NSD2, DKC1, ADA, FBXO31, NRG1, UBA6, DUS1L, L1CAM, CLEC4C, LRRK2, PPP1R3B, LHX4, MAPKAPK3, SMPD2, TFDP2, CRTAM, CD24, IFNL1, MED14, NDUFB6, TNNI2, ASPM, MAPKAP1, SULT4A1, IL17RB, S100A8, UGT1A3, AGBL5, LMTK3, UNC13A, BOC, BCL6, DLG4, PICALM, ADSL, CX3CR1, DPP6, HTR2C, CPEB1, CRTC3, ENDOG, HCAR2, PRCP, SLITRK1, NDEL1, TLR9, DCP1A, PCOLCE, POU4F1, PRKAR1A, SLC39A4, RHO, SPTBN1, LCN12, TMPRSS11E, MED21, HLA-B, KIFC1, EIF4B, HPR, BLOC1S4, DQX1, SPTLC1, CYP17A1, PDPN, MTMR2, PIK3R1, NUP153, KIF13A, FOXI1, GDI1, CNOT7, RNPEPL1, CCAR2, CELSR1, ZFAT, MEFV, TFPI, MSX1, FABP1, CERS5, LCE5A, TSG101, ADAM22, CLIC6, SF3A2, SKI, FNIP1, CTNNA1, PELI3, FIG4, ABCC2, MYO18A, MED12, LFNG, MAP3K7CL, MRPL42, MNX1, KNG1, DDX3X, PROCR, EPHA3, CASP3, STK11, OTULIN, PIP5K1A, SMURF2, LCK, TNC, SORBS1, DEFB129, NUSAP1, RNF175, RAB14, NRCAM, TSPY10, CRTC1, P2RX4, BBS1, SIRT3, HTRA2, WWTR1, ARR3, FOSL1, PLEKHA1, HTR6, NR4A2, UBE4B, SLC1A4, RPS20, NELFE, MECP2, CTHRC1, BASP1, HOXA5, KLHL29, CACNA1C, RECQL, CTNND1, EDNRB, TSC1, KLKB1, SSTR3, NDUFA12, RHOQ, ENO2, CNTN4, CCDC39, MBD1, IFNG, RPL27, PPARA, DNAJC1, ZNF74, RPS26, CALB2, IFT57, PTGER4, MSN, EP300, BRD4, MYLIP, KCNC2, SRC, MAP3K10, PAFAH1B2, PRKD1, NDUFAF1, CDKN1B, POGZ, PSMC5, LAMA2, NHERF1, PRKG1, PDE11A, AP3D1, KIF18A, JAK3, SLC22A1, ABRAXAS2, UBE2C, CCR1, SDK1, CACNA1G, GRHL2, BMPR2, OR2A14, GNGT1, STX3, TREML1, NSG1, PTCD2, PSMD9, FGF17, TMEM11, SLC22A16, UMODL1, NR1H4, PITRM1, UBA3, ISY1, SYDE1, PDE10A, CAPN10, COX5B, SMARCA5, IFNAR2, HRH1, VPS28, PCDH10, KRT75, EPHB2, INPP5K, PPFIA1, RAB40AL, SEMA5A, MGME1, AURKA, SAA1, SMAD5, STX2, CD28, TET2, ST8SIA5, CLCA1, ARHGEF5, NME2, PILRB, ASAP1, MRPL13, OCRL, PTPRF, CARMIL2, TBC1D9, GLDC, PSMA5, TRADD, PAX7, ANO1, MAPK4, NLRP3, RGS3, UCP3, FIS1, SSNA1, PLCG1, MYH9, PTPN2, ADIPOR2, NDUFB11, SLC25A40, CYP2R1, CORO1A, TSPY3, FGG, CNIH2, MBD3L4, EHD4, POU5F1, FGF3, CCN2, PRMT1, TBX20, PALLD, RPL7, FADD, HOXC4, GZMA, AZU1, AMPD3, OR8D1, EZH1, RPLP1, PARP10, KMT2A, RGCC, TKT, KPNA1, IFT46, RPL13, PTEN, CDK5, ZHX1, IRF7, CTSS, TUBA3E, PLPP4, CD9, ZG16, MMP14, JAK2, DRD2, TIPIN, IL7R, SUSD4, NSG2, TIAL1, AS3MT, PSMD11, CALM2, PPP1R9A, DMBT1, STIL, IL1B, RCL1, OR2T10, GAS6, EPS15, HGS, ATP6V0A2, HES1
Column: pone.0200003.s006.txt--Unnamed_376

Genes (443): SART3, CLCN3, CERS3, BRCA2, PSMD6, PLA2G1B, TAF12, WTAP, ACAP1, WFS1, PTDSS2, TAF1L, THY1, CCR2, FGFR1, PRRX2, ZNF267, SIX3, CRYGS, PDX1, KCNK4, LMX1A, MIPEP, PTK6, ENPEP, LRP4, FBN1, USP30, ABCG1, LRFN4, PPARGC1B, ERBB3, ETS2, CITED1, MYD88, USB1, PF4, RPAIN, TSPAN6, CCR10, DYNLT3, BAD, RPL38, GPX1, PNPO, NTN1, RAC3, ATF4, MAX, ERCC1, RNASE10, WNT3A, JPH3, SLC27A2, SOX9, LILRB1, CACNA1A, ITGB1, COX4I1, IFITM3, APBA2, AKR1C3, CXCL2, SLC29A1, NIBAN1, SERINC3, AURKB, TMEM106A, TRPV1, CASP3, PPM1E, STX4, STRAP, RGCC, PGLYRP1, LLGL1, AKIRIN2, JMY, KISS1R, PCARE, MTCL1, FKBP8, RAF1, TBC1D20, REN, GP6, NTSR1, CD24, DDX49, ATP5PO, PAFAH1B3, UCP3, OR7G1, SNX18, ELP4, ADAM15, JAK2, FOXL2, POGZ, CNOT3, TRIM63, SDF2, CSH1, CCL21, IDH1, SLC27A1, MTHFD2L, PKD1L3, NTRK2, CHAF1A, DCLK1, ICMT, EHD4, SCARB1, OR10S1, FOXN2, DEGS1, FOXO6, PRAMEF22, ANAPC7, EBF4, FLI1, TRDN, BRCA1, SYT12, IZUMO3, LINGO1, GAPDHS, IL18, GFAP, IL1B, PPP1R9B, CPNE6, SP3, DEFB121, CTTN, PI4KB, SLC16A3, KIF16B, TBC1D7, ZNF92, CYLD, ESX1, RNF34, KCNE1, TXNDC8, SLC39A12, APOBEC3B, MT3, KCNG2, VTI1A, BCL2L13, TNFSF8, CEP76, WNT1, NUDT9, KLHL36, PCSK9, SCN3B, VIL1, TLX2, WNT7A, AMN, CALM2, CNTROB, AGER, STOML3, HLA-DPA1, MAP2K2, TMEM47, PIP4P1, MUL1, PSMC3, ANXA9, BMP4, DRD2, RBM26, WNK4, ANP32B, XRCC3, TGFBR2, KCTD11, C2CD4A, LMO1, CRADD, EFNA1, LATS2, CD38, OR2K2, CCL15, PI4K2A, ATP6V0D2, CTSC, COG3, BUB1B, DYNC1I2, ASB1, SRI, PPM1L, GREM1, CLC, KGD4, GPC3, STOM, RRP7A, SIRT1, ALDOA, PZP, BCAP29, ARHGAP21, MIS18A, NGF, FIGLA, KCNA1, SPACA4, CRHR2, RPL30, PFN2, CPLANE2, PSMC5, CLU, MBD5, CRTC2, SGCE, ADAMTS12, NR1H3, PPP2R5B, FMNL1, SIN3B, HLA-DRA, AKT2, UBC, CYP46A1, SPARC, IL2RB, SLC4A4, MED12, MARCKS, SYNPO2, SLC5A2, CYTH2, RAPGEF3, HSF2BP, SCN1B, RNF135, APOE, USP27X, FEV, TIMP3, CADPS, GNAO1, ROR2, BNIP3, KPNA3, SHPRH, ZFYVE27, GUCY1B1, LRRTM3, NCMAP, PWP2, PKD1, INTS13, IBA57, CNR1, NIPBL, HTR7, LITAF, HAND1, MAPKAPK2, PGAP1, ADIPOQ, GABRR3, GPR27, JAG2, ST3GAL5, EIF1B, KCNQ1, MBP, JAK3, ANKFY1, FKBP6, CDCA2, RHOB, BLM, AUP1, OBSCN, GBA1, HUWE1, PHB2, MAGEA2B, PADI4, DNAH1, FMR1, ALDH1L1, BLOC1S4, B9D1, FERMT3, UGCG, CHMP4A, CXCR1, CNGA4, GRB2, PITPNB, LCK, ZW10, PPIF, ZNF730, LPIN3, TBC1D15, OR5K1, PAK3, BMP7, NANOS3, HNRNPD, LGALS9, BAHD1, PILRB, DNAH17, SCARA3, MICOS13, PEX5, ORC4, FZD8, PCBP4, NES, GNG8, SUMO3, MAP2K7, STMN1, FGR, CDC45, HSP90B1, EPS15, SLC26A1, CYP26C1, MSTN, NPL, PSEN1, NEDD8, AP1S2, AGPAT3, ACADL, ADORA1, GJA8, AJUBA, PARK7, PACS1, TNFSF14, RIMS1, TNKS, BID, TRPC3, MAP3K5, SEMA6B, PHB1, TWF2, ALOXE3, BCL2L11, VPS4A, SMAD9, CD34, CHTOP, UBE2K, CCND1, CCR7, PTGER4, STC2, FASN, FLNA, SLC39A6, PTGER3, IFNGR1, ABCF1, KCNQ5, MRPL20, CHRNB2, MEX3D, MYH8, FZD4, DCTPP1, NTF3, PLXNB1, SEMA3A, ACOT7, PTPN12, ADAR, VAV1, AMOT, FTSJ3, ELP1, MYLK2, MRPL12, TMOD1, SRF, KIF26A, NPY2R, LYN, CACNB4, CCL1, CITED2, NSG1, KIFC1, TRIP6, ADRA2A, PLP2, CTC1, EEF2, MUSK, OMA1, SMOC2, SLC6A2, RRM2, MRPS31, AANAT, LIMD1, PLOD1, GMEB1, OPN1SW, PNMT, PRKCZ, INO80C, APC, IGFBP4, NDUFV1, SOCS3, NDEL1, FMN2, ALKBH1, SDCBP, INS, FNIP1, TGFB1, NCOA2, SEMA5B, CDC42EP1, FOXJ1, ACTR1B, DCAF17, TM7SF2, NFKB1, ITSN1, PPP1CC, SYCP2
Column: pone.0200003.s006.txt--Unnamed_377

Genes (425): TRIM25, TFB2M, CDK1, DDX23, BATF, SRRT, SHH, CEACAM5, TPSB2, TMEM119, SOCS7, SIPA1L1, RINT1, ANP32B, PSME2, SAMHD1, BCL6, FNBP1L, E4F1, COA6, IL6R, ATP6V1E1, XCL1, DOCK8, PATZ1, NSMCE2, PRAMEF1, MX1, TNIP1, NR1H2, NGFR, THOC6, PRPSAP1, MAPK8IP2, RHCG, STRN4, P2RX5, ARID1A, ANO6, PCDHA13, CRYAB, FZD7, MEN1, ARL2, MAP1B, PGAP3, IGFBP1, RNF43, GATC, LRP6, CPLX2, FAP, AKT1, RPL13A, IFNL2, SELPLG, IL21R, OR6C4, GABRA6, MELTF, INPP4B, KCNN4, EPB41L5, TAPBPL, PPP2R3B, WIPF1, ATP8A2, CARMIL2, MDK, TERF2, CORO1C, HRAS, TRAF7, RELA, SALL1, RPS10, HMOX1, WNT7A, TAB2, RASGRP1, CDK5, NIPSNAP2, PAK1, SNRPD2, SNRNP200, STX11, GLI3, CD63, RBSN, CLN8, CUL2, DCAF6, ZNRF2, MEF2A, IPO7, GLUL, MAST2, GCM1, P4HB, CCK, ADA, OR13C5, SOX2, OGT, PTK2, UBL4A, MYLIP, SHANK3, ARPC1B, ACACA, CEACAM1, MICB, HMGCR, CCL2, VMA12, RNF214, ATF5, CSPG4, KRT16, SLC8A1, SPMIP4, TSNAX, TICAM1, MCOLN2, STON2, UBE2V2, CENPF, DAD1, NR4A2, NR4A3, GFM2, POLR1F, SPCS1, SYDE1, ZEB2, IFNG, EID3, ITGA5, DMGDH, ASNS, EEA1, SMARCD3, MTA1, OR2G3, PSMC4, SPOPL, RPSA, JUNB, RPL10, SURF1, PYDC2, BLOC1S2, PAM, SFTPD, THG1L, DPYSL2, TGFBR1, SIRT2, SHMT1, TAPBP, CACNA1C, LRRC66, SPTLC2, CEBPD, LDLR, DYSF, FGG, DMAP1, SBK2, ASTL, POU1F1, PSMA7, PDGFRA, CIMAP1A, TRIP12, MRPL43, MSL1, WNT7B, CNTNAP2, ADAM17, NDRG1, PSMA6, SEC31A, TGFA, PARK7, PYDC1, CXCL3, MNAT1, WNT3A, IFT57, GDF6, GATA2, MRPS18B, ACTB, MDC1, AP1M1, IAPP, EPB41L3, TGFB2, QKI, WDR81, CCR10, RAD18, INSR, SLC38A3, NOD2, RNASEK, BIN1, ARFGEF3, CAV2, FEZ1, GPRC6A, PRKCI, C1S, SMUG1, DHTKD1, SLC35D1, PORCN, SMURF1, GHRHR, KMT2A, OR2L5, ATAT1, SOCS6, TRIB3, ANXA1, YWHAE, NUAK2, TCTN3, ACTN4, ABCC3, ALOX15, TIMM22, SLC9A4, LIPC, LRP4, ZP2, KCNH7, ATP5IF1, ARSB, NODAL, SERINC3, OFD1, TPRN, DPY30, ST8SIA1, ROCK2, ATP6V1A, FURIN, ZW10, MUC17, MECOM, PAF1, FADD, PPCDC, FLRT1, SCRIB, PPP3CB, RBMY1F, DCUN1D2, TERF2IP, PCSK1N, RAB7B, NOX4, PIK3C2A, HLA-DOA, EZR, COMT, EBP, OR51B4, RFX7, MIGA1, SCGB3A1, GATA4, MUC7, XBP1, CRMP1, RTP1, BAMBI, FGF23, JUN, SAP30BP, TENM1, HMGA2, TLX3, AP1B1, OR13H1, MFN1, DLG1, HSPA8, RPS19, ANXA5, NGF, CDH2, PPP2R1B, MUL1, IGL, SMYD3, VPS13C, RAB3GAP1, DHRS7C, MED23, HACD3, SFRP4, ANKK1, MORC1, PRDM9, PARVA, GPX3, RRM2, ZFYVE27, PDK2, GRID2, PBX1, CDX2, ENPP1, TP53, HOXB7, KCTD7, MAPK9, IL17C, WNT11, CHUK, PIK3R6, KCNRG, P3H1, DEFB108B, MKKS, CALCA, TAS2R3, MYO9A, EPHA2, GGTLC2, HUWE1, TBC1D9B, BBS2, PRKCG, ATP6V0A1, SLC17A8, FN1, HOXA2, CUTC, DNAH9, CDO1, NDUFV3, KCNE4, NKX3-1, NR3C1, CD36, ASIC2, LAMA3, SLC17A7, AHNAK, PNKP, TREH, CKAP4, TSKS, COA3, ZNRF1, ADRB2, FOXF1, FKBP15, FGB, BOC, PKHD1, CDK9, LHX3, HTRA2, KEAP1, RNF149, NPRL3, STK39, OR2F2, HLA-DQA1, NEO1, COL1A2, WNK4, AURKAIP1, FAM20C, TOP1MT, MT1G, AIMP2, TMEM107, EZH2, OR4K1, FZD9, TNFSF9, NDUFB2, BRINP2, HMGB1, EFCAB8, PAPSS2, IRX2, FER, BCL3, KDR, TNP1, GYS2, SLC25A20, RAB3A, SRF, IFIT1, NFKB2, SPRY2, TNK2, EPHA4, SLC23A1, SPOUT1, HTR3A, TIMM21, CFH, CSF1, KLKB1, ANKFY1, PDYN, RBMY1B, GABRD, FAAH, PALS1, PKN1, RPL41, PTEN, PRKAR2B, AXL, ARF1
Column: pone.0200003.s006.txt--Unnamed_378

Genes (434): EDN3, KCNE3, RPL6, COPS3, VSIR, POLR2E, CAPZA3, STAR, LRP4, CCL18, HHEX, SYCP1, CDC42BPB, GPN1, NEFL, RAD9A, IL6ST, RARRES2, NKX3-1, POLR3K, ACOXL, GPS2, MED17, MCFD2, P3H2, RAC1, MEN1, CNTFR, SLC4A7, HCAR2, SPTBN1, GPX4, PRB3, USP17L2, JUNB, PSEN1, HMOX1, IKBKE, MGLL, SPNS2, PRKN, TP73, LIN7B, XCL2, GRP, PPM1D, DHRS3, ADARB2, AREG, AGT, DMRT1, LARS2, SLC26A3, C2CD4D, PPARD, PIP4K2B, COX18, UBE2L3, ACAA2, TPH2, TRPV2, BAG6, TMOD1, SMAD4, NCS1, USP3, ADA, KNSTRN, ERLEC1, TEK, LRPPRC, SLC9A2, ZNF207, NCK2, RPL39, SLAMF1, ELOVL6, CFAP54, HSD3B1, FYN, CDC26, TRPM4, BECN1, UGCG, CEP43, ENO2, UBR5, CTSA, LIMS1, PLA2G1B, ARF1, ADPRS, ZRANB2, EPHA2, SGPP2, KDM5A, TSC1, SPTY2D1, MAD2L1, TGFB2, KIF20B, PDS5B, PM20D1, RPS17, FGF5, POLD1, USF1, PAQR5, MTPN, SKA2, SAMHD1, MUC5AC, TGFB3, BCDIN3D, TAAR8, EDN1, IL18RAP, PARD3, RORA, HOXB7, ACP2, EREG, KCNQ5, PKM, NPPB, SLC33A2, ADIRF, CALR, CPLANE1, RELN, H2BC12, ANAPC4, ABCC9, KCNAB1, ARAP2, OR14C36, SKI, GABARAPL1, MUC21, KRTAP10-10, ARL4A, PLP2, LAMB3, TBL1XR1, SMARCC2, TENT4B, GAL, SNX6, UCHL5, IRF3, NUP35, EGFL6, SNRPB, CASP3, ATP5ME, TMEM237, AXL, LYN, MAP3K3, SSC5D, ACVR1, FGF9, CARMIL1, PLXNB2, DGCR6, BCL2, FGFR2, NKX2-5, DCUN1D5, CYFIP1, SPEN, LGR5, TRDN, DENND4C, REC8, CTC1, DDX47, CCR1, STUB1, PAX6, CCL5, NUP205, TUBA8, ENPP6, TNFRSF10B, ATP6V0A2, MRPL23, ULBP2, DNASE2, CORO2A, ASPM, TMEM86A, FAAP20, MTHFD1L, TNS4, APP, ATP1A1, STK4, TFDP1, NR2F1, UQCRFS1, FCER1A, LEPR, SYTL2, SHH, TNFAIP8, DEFB106B, HCFC1, LAMP3, ZDHHC13, SYN2, GNB1, VPS11, SLC30A4, EXOC7, FBXL4, DNAJC6, PHPT1, METAP2, UPF1, EAF1, SOX14, IL12RB2, OPRK1, WNT1, CACNG8, TNFRSF9, PSMC3, CCN2, RAB11A, NFE2L2, SMAD7, TMEM38B, SLC6A3, TSLIG1, EEA1, SNX8, CRNKL1, RECK, H2AJ, SMAD3, SLC34A1, NF2, DNMT1, LRRN2, DUS2, PPIB, DLX1, SPDYE2B, CBLB, NSDHL, AIMP2, PDIA6, PLGRKT, PTPRN2, PTCHD3, PRKCA, DNAJC9, POU4F2, SNAI2, ELMO2, NANOS2, CD3E, WWP1, TBC1D4, ACTB, CHRNB1, PLXND1, ZMYM2, PICALM, CHTF18, LEP, PTPRT, GPAM, DDX5, CAP1, KCNK3, RNF8, SPNS1, IFNA6, AAK1, NPHS1, CDH2, KCNQ3, SLC34A2, STAG2, RASAL1, NUP58, PYDC1, DHX29, RNF32, UCN, BIRC6, CD300LG, GABRR1, ADAM17, GPSM1, AKAP5, DLG4, PLPPR4, FLVCR1, CHURC1, ANAPC16, IL6, BST2, TPR, GOLPH3, ANXA1, ACTN4, PSMB8, SLIT2, ATP1B1, KCNK10, RPS3, RAB33B, SAE1, BIRC5, NAPA, RSAD2, UCP3, JARID2, DLG5, SEMA5B, SIX1, PGAP3, ACSM6, KLRC4-KLRK1, SCN11A, NCOA2, ACTR3C, DGKH, HNRNPM, RAB2B, LRRK2, CLCA1, HUS1, ERH, PFN1, ENG, VIP, SALL4, RACK1, TLR2, TAS2R4, TPCN1, CEP95, MMP9, TSPAN15, SPX, SLC39A7, MYH4, SGSM2, ATP5MC3, RAET1L, ARHGEF5, KDM6A, MAS1, CPAP, NUDT3, HIF1A, RPS10, PTEN, EIF4E, KCNC1, ZMAT3, IFNG, SLC25A4, PLK3, KLK7, GNG2, SERPINF1, UBB, DCTN1, IL6R, THRA, NPAS2, GNB4, PTCHD4, RB1, HSPBP1, AGPS, DHTKD1, TRADD, MUC1, ATM, EFNB1, CSF1R, C8B, MRPL54, SHANK1, BCAP31, GLRA3, SLC15A5, SCNN1G, PIM3, SYT4, RTN4R, MRGBP, CDC42EP1, EIF2AK3, PSMB5, BCL10, OR2L2, TULP3, PIK3C2A, PODNL1, CAVIN4, CAMK2G, ROR2, PI3, MSH6, SPRY1, PPP1R14B, SHTN1, TRIM46, CHRNB2, ALOX15B, SYNE1, NEUROD1, USP33, SLC16A4, PTPN11, CLDN18, GNA12, PLG, TSSK2, IDE, PTPRC, BMP4, CARD9, WNT5B, CUL3, BCL11B, STX4
Column: pone.0200003.s006.txt--Unnamed_379

Genes (435): RDX, PTK7, CTH, ZNF335, XRCC3, PPP2R5E, SLC15A1, TSG101, SLC5A6, GLI3, GRIN2B, TPO, LGR4, KCNJ11, LSM11, MYL12A, KCNK7, PCYT1B, SCAF8, PPP2R5C, P2RX7, TGFBR1, HOXA10, KLK12, PTEN, LGALS3, PRKAG2, PRAMEF2, WDR62, KPNB1, BBS1, PLCG1, UNC5D, ZEB2, RAB8A, CARM1, IL12RB1, NCOA1, CDC45, FBXO4, PPARD, VPS4B, ACVR1, SCPEP1, APRT, DDX1, GRK2, MAP2K2, THRA, NRBP1, NOL11, COPG1, FGD1, DDIT3, TRPM2, BIRC3, YWHAH, IRF1, SEMA7A, OR51G2, ABI1, BBS10, SLF1, JPH4, EFNB3, SOD1, KLRK1, KLHL17, EAF2, DUSP6, RDH10, EIF4E, COMT, NKX6-1, BTK, DRD1, SEC31B, PGAM4, AMIGO1, PGAP6, PSMA5, ARRDC3, CFL2, SLAMF1, VIM, MED26, SMAD7, MYH3, CRHR2, ERG, ADCY2, PIP5KL1, EIF2B3, AGT, PROK2, PAN3, EIF2AK2, DAZ4, PRKCZ, PIK3IP1, SLC17A7, SUFU, CPEB4, MPO, PKD2, CPNE6, ACTL7A, RAD1, DDX52, P2RY12, RNF169, FYN, TSKU, DDX41, FKRP, IL6, PIGL, FOXO1, SMARCD1, BCAR3, LEFTY2, CCL16, PLD6, KDM5C, BMPR2, AGER, KIF2A, ANXA11, PFAS, BAD, RAMP2, OR4P4, SIRT1, LRP4, STAP1, IRF8, SLC6A13, OR8D4, LIMD1, USP20, CYBA, SLC27A1, SLC40A1, NIPA2, ARRB2, NTRK1, ALOX15, LAT, CXCL10, MBOAT7, ARSB, IST1, CELF2, REV3L, RYR2, PODNL1, TSPAN10, PPIB, FBXO7, PROS1, PATE4, KIF15, MAPK11, SHROOM4, COX4I1, PLA2G6, TAOK2, TGFB2, OMD, CD7, RNF217, GFPT1, KDM1A, VANGL2, RPS4Y1, NCK2, SEMA4B, PTK6, FN1, OR10J5, ABL1, WIPF3, TIMM23, PLAG1, CNR1, RNF170, SOCS7, SMURF1, MVB12A, F3, GZMA, FGFBP3, SLC6A5, MRPL58, DNAJC6, PLIN3, CDK12, TFAP2A, DNM2, KCNN3, KCNH5, H2AC7, OBSL1, SPATA31C1, ABCB9, SEC22B, CREB3, CTNNB1, HGS, STXBP2, P2RX4, DLL1, PTGS2, ATG14, SLC25A39, VAMP2, SNW1, ACTL6A, NDUFB10, OR2AG1, GSTO1, TCTN2, PDE4B, UBE2Z, WLS, LENG9, CCNB1, ASCL2, SMARCB1, PRDM1, TGFB3, NSD1, PRELID1, CCT3, TFPI, CACNG7, NFKB1, VAV3, GRPR, PCDHB10, NEUROD2, MAST4, ATG3, MRE11, FLII, DMAC2L, SEC31A, CTSL, OR4D10, KLHL25, SUOX, CPT1C, SLC16A10, HRH2, PCSK2, PIN1, UTS2, MAPK3, PHB1, HIF1A, SFRP2, IFT38, ADA, LCN2, TLR4, KLF6, LEP, PPT1, PITX2, CLTCL1, BRPF1, RAD9B, VEGFA, TRIM4, SPCS1, GAB1, RPL22L1, H3-3B, REST, FBXW8, VPS41, JARID2, CD79A, FOXN3, BDKRB2, MAPRE1, OTX1, RPL37, CEBPB, TNNI2, TIMP2, TAS1R3, C5, RPH3A, ENKUR, NOVA1, YWHAE, NPHP4, ATG5, DLG1, CEP83, SRPRB, MMP17, CCL20, RPL32, JMY, UNK, DENND4A, BPNT2, IL23A, WASHC5, CTCFL, TENT4B, TRIM42, PJA2, HMGB1, LONP1, MMP25, NPEPPS, PSMC3, MTPAP, CD2, SPACA9, FKBP1A, TPH2, CS, XPO5, TMIGD2, ANXA7, ANOS1, RACK1, CCL18, CDK5, RAB6C, MMEL1, STK26, PPP1R17, SOX17, SHH, IL12B, UBE2V2, APOA2, CCDC40, CROT, PSMC4, SOCS5, IGF1R, GOLGA4, CCR9, PLPP3, DLX5, OR56B2, PAIP2, GOLGA2, LIPG, SKI, LMOD2, CTR9, BMP4, PLXNB3, TPP1, ATP5MC2, FARS2, HIPK2, PACS2, AARS1, CNP, ALS2, CPNE1, MCM7, FLT1, SLC27A5, CTSB, LIPT1, LNPEP, ADGRG3, UBQLN1, GALP, LDLRAP1, VASH1, NPHP3, PACSIN1, SOX2, UNC5C, TUBGCP6, MYO10, PDK1, ALG10B, CX3CL1, ING4, IFNG, KDM4C, USP10, CYP21A2, ANXA8L1, TNFSF14, OR6B1, HMCN1, H2BC11, ITGB1, ADCYAP1, CNOT6L, NUS1, CXADR, SCUBE1, C1QB, HSD17B1, CLDN16, BMPR1A, GABRP, ULK2, CLU, LTF, WNT5A, KATNA1, SPECC1L, NAPB, SLC8A2, TBC1D20, TRPC6, RPL26, RPL30, EBNA1BP2, TP53TG5, AHCYL1, PLEK, ASCL1, NPPC, MAP3K11, VCL, MSRB1, EPO, TAF8, TRIM27, PLCE1
Column: pone.0200003.s006.txt--Unnamed_380

Genes (441): TSG101, PRKCZ, MRGPRX2, MRPL17, GSN, FLNA, MAPK8, KIF3C, MCRS1, DLX5, TPT1, HTRA2, SUMO1, DUOX2, PLEKHG4, HPN, EGLN1, TIPE2, KLHL22, BARX1, SARAF, VPS11, PRKCA, TTC5, VWC2L, WNK1, VAPA, EP300, ZDHHC8, NGFR, SERPINB7, OR2L13, BTRC, IFNG, HEXB, JCHAIN, BAX, HLA-DRB3, TFRC, OR8U1, GDPGP1, HLA-DRB5, HBB, TBX21, RFESD, WNK4, OGG1, SLC40A1, HSP90B1, RNASE4, CRNKL1, IL1R1, AGT, PLA2G4B, POFUT1, COL19A1, THRB, RPS18, IL33R, SULT1B1, RNF6, IL31RA, TMOD3, SDAD1, ZNF35, JAGN1, ANXA1, NT5E, ZFAT, ARL2BP, TOM1L1, KCNJ16, ZEB2, DNAAF2, TNFRSF11B, RPL28, IFT122, STK32A, FRS2, DDIT3, HMGB1, CD6, KCNJ15, NPR1, PRAMEF7, TRPC6, NEUROD1, HBG2, KRT7, YAP1, FBXO43, AGR2, KCNQ2, FN1, ADAM23, MT3, DHCR24, CCDC39, DLX1, COL4A3, SLC3A1, DHX9, FGF8, SIRPB1, CDK5R1, SPRR2D, PRKD2, PHLDB2, ADCY3, CRHBP, LATS1, PDE4DIP, FBXW7, PEX7, DPF1, HES5, HAUS4, TRIM13, IFNA21, SLC31A1, SEMA7A, CDH1, FGF13, HCRT, MEGF8, TWIST1, KCNK5, MRRF, CSF3, PRNP, CD59, SEMA3C, MTMR3, ATP5MGL, CAPN3, SAMM50, UNC13A, ERCC3, BIRC2, MAT1A, DBR1, GBP5, AKR1C4, CDC50A, GNAI1, PIK3R5, AKAP6, GSTK1, DEAF1, SLC9A3, ATP1A4, STK3, PIK3CG, PIGB, TPX2, PGP, STK26, PTPN22, RBM14, TJP1, GTPBP2, NFIC, IL12RB1, PPOX, FCER1A, ASH1L, CSTL1, TIAM1, QRFPR, HCN3, FGFR2, CGA, POLR1C, RIPK2, ERCC1, ARRB2, CLDN11, SNCA, LIN37, BET1L, HJV, DTL, OR4F16, ZIK1, SNX5, NLRP6, RIOK1, ARHGEF2, ODAD3, CR2, INO80B, PPP1R9B, QTRT1, SLC27A1, ADCY9, KPNA5, CNTN1, OR13A1, PSMB2, AP1S2, MALT1, CA1, BECN1, TNFSF11, HLA-C, EVA1A, MLC1, STX1A, SLC39A7, CERS4, NME7, ATG16L1, SAMSN1, MSH3, ARHGAP18, MC1R, MAEL, KATNAL1, SPPL3, PGAM1, CALCOCO2, NR1H2, CNBP, RHOQ, TBX3, GLI3, CAMK2G, SUV39H1, SEMA4D, RAD51C, SRP68, MMP20, CDH13, EXOC4, CYP7B1, PDLIM1, SHOX2, FLVCR1, OGDHL, SIX4, SYNGR1, DNMT3B, SETDB2, NDFIP1, RASGRP4, NEK3, H2AZ1, CRTAM, PIF1, NOX4, TNK2, EZR, CYP27B1, SLIT2, KIFC1, H3C3, NCAPD2, BIN1, DHFR, BST2, ACSM6, CREM, MYH10, PDPN, CEL, MRPL45, MED27, RECQL5, CITED1, LIF, OR10AD1, RUVBL2, DOCK5, SRC, MAF, IHH, SEMA4G, OR2A7, YWHAH, PSMD8, GLRA1, PLTP, CCT6A, RBM4, CEP89, OSBPL5, SGTA, CNOT7, PXDC1, LATS2, NABP1, RFX2, LLGL2, SLC25A16, NR2F2, AIM2, ZNF33B, TRAF6, GAB2, PCBD2, ENO1, CAND2, AKT1, DLST, CAND1, CASP10, SOCS3, ACE2, OTUD1, TXNDC12, ATP5PF, RHAG, ATP4A, TFAP2B, DLGAP2, GPR132, FOXJ1, CSPG4, ARHGEF7, SOCS5, JSRP1, RGMA, PLK2, RNF40, PDCD1, RPL24, SLC22A3, APOC3, RPS19, CHMP4C, ACVRL1, CCL16, MAPK1, FBXW5, CDC14A, TCF4, EIF2AK2, MYO6, LIMS2, GJB2, OR2T34, PKD1, HRNR, PTPN11, SLC7A11, SOX10, FAM156B, VAMP4, TIGAR, MAOA, GDPD5, SYK, SEC16A, MMP19, NCOA6, GNB1, RNF222, TAF9, OAS2, RP2, MAP1B, AP1S3, NPM3, DIXDC1, MAP1LC3B, SLC6A17, CD5, SEMA3F, LBX1, SLC13A3, AQP10, LAMA5, NSMF, RB1, CCL3, PSMD9, KLB, ANK3, IFRD1, BAZ2A, CHEK2, SLC1A1, PCDHA11, HFE, GRIA4, MRPL51, MET, PMM2, GAD2, SLC18A2, TOP2A, KLF3, NUP133, WNT10B, AGAP3, FZD6, MRPL36, CD2, THBD, PPIG, PSMA8, NSF, ADRM1, IL24, MAGEA2B, TARBP2, AMN, ALOXE3, POLR2K, OR5F1, NEU1, WNT7A, MBD3L2, SPIDR, MEF2C, SMC1B, GPR37L1, MYO7A, IL12B, P2RX7, DAPK2, ENO3, NDST2, CNR1, TCF7, ADORA1, STARD13, NPC1, KARS1, AGRN, TNFSF18, MAP3K6, GTSE1, CXCR4, PRKCQ, OSBPL8, SLC25A17, ATP6V1D, PMVK, ERC1, SLC26A6
Column: pone.0200003.s006.txt--Unnamed_381

Genes (424): AIM2, SDC2, NUP43, MYO1B, IFNA1, STRA6, KDM6A, OBSCN, MAP3K5, P2RY2, TSSK1B, EDN1, HSPD1, HDAC2, TAF6L, HMGA1, POLD2, PTTG1IP, PPWD1, IMP3, HCRT, GUCY1A1, THBS1, GRIK5, THRAP3, S100A10, KCNJ12, TEKT1, GDNF, HLTF, HMGB4, CAPN7, PTGS2, ERBB3, NME8, SCN1A, RORB, CEP135, SMPD1, STRADB, AGXT, TTLL7, FUZ, PDGFA, ANAPC11, CPSF4, AKAP13, HSPA5, PEDS1, KIF5A, ERBB4, OR5W2, ECE2, LCP1, RBM4B, RAC1, MTHFD2L, WDTC1, MAPK7, ZMYND10, SLC14A1, TOP3B, IL11, SOCS5, CALCRL, DAZL, HCFC1, NRG1, DNTTIP1, ST3GAL3, MYOF, KANK1, GRIA3, TNF, RNF220, SOS1, MAP2K1, S100A13, OR6C4, HLA-DQB1, PLCB2, LPCAT2, ARL3, WFS1, CYLD, DPYSL2, SHB, AKT1S1, HIF1A, FGF10, AP1G1, PSMA4, CATSPER4, PFN1, FBXW8, UQCC3, SERPINE1, IL4, LRRC8C, SLC39A12, RPL3L, HLA-A, CACNA1C, CCNB1IP1, CRISP1, HYAL2, LOC102724197, RAD18, RPLP0, SFRP1, PRL, NOG, DNAJB6, CSDE1, XPO1, ZFAND6, ARSJ, NR2F6, MED7, WNT1, COX7C, TFAP2B, CSK, GATA6, CPEB3, WNT8A, STRC, RBM11, FOLH1, PLPP7, CA7, CSF1, TRPV4, NUPR1, GAB2, STXBP4, UCP3, RGS19, CKLF, LAMC2, P2RY8, APP, BAK1, DNMT3L, ZDHHC13, CORO1B, S1PR2, PI4K2A, FGG, YES1, IL36A, CTSG, CYP4X1, CSN2, HSF4, BCHE, RNF139, HBA2, NR1D2, IFI6, KLHL24, CADM1, PPP1R10, ALDH1A3, RORC, FASTK, PKD2L2, IRF2, GYG2, GPI, CEP192, TRPC5, PELI3, MAPRE1, PSMB10, GCG, CCL7, HMGA2, VDAC2, FMN1, KLHL17, GREM1, SNRNP25, SMC1A, DLG4, NUP155, ANKRD1, CACNA1A, DBF4B, SEC16A, TRIM36, SERPINA5, PRKDC, AKR1C1, APOB, ADAM30, ENKUR, NHLRC1, PLCG2, AIFM1, LIMA1, SNAP91, ATP6V0E1, RASAL1, LAMP1, HAP1, XIAP, RUVBL1, EPHA7, IFT81, DEFB125, PFKFB1, ANXA1, HLF, INSIG1, STAM2, TNFRSF25, RAD9A, FLT1, SH3BGRL3, DOC2A, TRIM32, SLC17A7, PACSIN3, EPB41L3, PTGER3, RABL2B, VPS16, TOR1A, PKHD1, PCLO, ZDHHC8, DTL, CD36, BRDT, CGA, CDH11, HOMER3, PTGIS, BMP7, ZNHIT1, CSF2, CPNE3, ADIPOQ, ARRB2, RPS6KB1, CNOT6L, UVRAG, SETX, AMELX, KCNIP3, EPN2, PROK1, DNM1L, PHB1, HNF1B, CDCA3, SPPL3, PCP4, XBP1, PSMC1, RNF2, RSPO2, CCL5, CBFA2T3, OGG1, ARFGEF1, OR13G1, TRAP1, P2RY12, OR51B2, NELL1, TERF2, KIF13B, CYBRD1, LEF1, TLN2, RPS2, CHCHD4, NUP58, RAB1A, CEP89, MRPS15, PPBP, OR4F29, EIF2AK3, SLC17A9, OR2A4, MDH1B, EIF5A2, BIRC3, OR5AP2, CATSPER3, MRPL44, ERO1A, RYK, ATP6V0D2, ATG13, ATP6V1F, ITM2C, NAA38, RPS3, ACOT11, ATP8A2, DUSP26, FAT1, RNF168, BRD2, TAS2R39, EGR1, FADD, TFAP2D, DMRT1, SKP2, P2RX4, CD276, VPS18, F2RL1, FOXJ1, APBA1, APOC2, CDC123, GLI3, NKD1, RHOA, SLC4A10, STAT6, EGF, BOP1, E2F1, SETD6, RACK1, ERI1, CDH13, CLDN11, GJD4, MVP, SHOC2, BPTF, ANLN, MRPS5, MACF1, CCNE1, NBL1, XIRP2, OR4N5, TUBG1, CDK11B, NR2E1, MTX2, H1-5, CCNH, VEGFD, CLIC4, TBC1D20, CTDP1, YAP1, NOTCH1, TTYH1, CREB1, DOCK8, VPS4A, RTP5, RAB11A, CCNT2, KAT2B, IL1A, CRK, SLC5A3, CASP8, ERP29, MMRN1, SIRT1, HRG, HES1, CRHBP, ACTN1, POU4F2, PPP1R13B, SYT3, CTNNA1, SNRK, TGFBR3, CALCA, XK, EIF3L, NRXN1, IQGAP1, MCF2, TOP2B, GRXCR1, PID1, FGF6, MPP2, GLRX5, PLCD3, FZD1, CHL1, SRC, SYT5, ARHGAP32, RPL35, COL4A3, MTMR2, NMRK2, KCNT2, GATA1, MYO7A, FASLG, SLC38A9, TGFB1, NFX1, MACO1, SLC4A1, LILRB1, NOTCH4, RREB1, ABCG5, SLC24A4, SIRT2, RRAGD, PRKCA, ARNT, CHAC1
Column: pone.0200003.s006.txt--Unnamed_382

Paper: PMC6049916 (part 93 of 145)
